Gene lists read by software from the paper's tables and supplementary files (Rummagene). Names were converted to human gene symbols, whatever the organism studied; row order is not kept.

Genes (55): ROR1 NEBL PCNT LSAMP FGF9 FHOD3 RPS6KA2 OPRD1 CSMD2 CDH18 PRKCB TMEM65 ATP2B2 RUNX2 EFR3B FAM135B EEF2K DPP4 TSPAN9 CRTAC1 EFNA5 PDZRN4 ANK1 CPLX1 JDP2 KCNA1 SLC35F4 OSBPL3 FOS NOS1 EYA4 ST8SIA5 COL19A1 NEFH HGF CDH6 CALN1 PPARGC1A ARHGAP10 GAD1 CLEC2L PRDM1 SLC4A8 ABTB3 RSPO2 PVALB SUSD4 PCDH7 ERC2 FSTL1 MARCHF11 BRINP2 SLC2A13 PPL TTC29
Column: 13059_2026_4177_MOESM2_ESM.xlsx-Table_S5-Unnamed_4

Genes (18): KCNK1 MPPED2 PLXDC1 SYN3 HOMER3 GABARAPL1 OLFM3 CDH4 REDIC1 SEMA6D FSTL1 PHACTR2 SLC2A13 HUNK EPHA3 DIRAS1 HS3ST2 PVALB
Column: 13059_2026_4177_MOESM2_ESM.xlsx-Table_S5-Unnamed_5

Paper: PMC13501727
